Paper: PMC10930504
Gene lists read by software from the paper's tables and supplementary files (Rummagene). Names were converted to human gene symbols, whatever the organism studied; row order is not kept.

Column: diagnostics-14-00472.nxml-Table_1-Antibodies
Genes (5): CD38, KLRD1, NCAM1, NT5E, PTPRC
